Paper: PMC13724275 (part 2 of 2)
Gene lists read by software from the paper's tables and supplementary files (Rummagene). Names were converted to human gene symbols, whatever the organism studied; row order is not kept.

Column: 41593_2026_2427_MOESM6_ESM.xlsx-tau_brain_8-11mer-Gene
Genes (1064): AAK1, AARS1, ABCC9, ABCD1, ABCG1, ABI3, ABL2, ABLIM1, ABRAXAS2, ACACB, ACAP1, ACAT1, ACLY, ACP2, ACP4, ACP7, ACSL1, ACTB, ACTG1, ACTR2, ACTR6, ACTR8, ADAM10, ADCK2, ADGRE5, ADGRG5, ADGRL1, ADK, AFG2B, AGFG1, AHCTF1, AHNAK, AIMP1, AIP, AK6, AKAP13, ALB, ALDH1A2, ALDH1A3, ALDH6A1, ALDOA, ALG10B, ALOX5AP, AMPD2, ANAPC2, ANKHD1, ANKRD13A, ANKRD13D, ANKRD17, ANKRD44, ANP32B, ANP32E, ANXA2, ANXA7, AP1B1, AP1G1, AP2A1, AP2A2, AP2B1, AP3B1, APAF1, APCS, AQP4, ARG1, ARG2, ARHGAP12, ARHGAP9, ARHGEF17, ARHGEF6, ARID2, ARL6IP1, ARMC8, ARPC2, ARPC3, ARPC5L, ASCC3, ASPRV1, ATAD5, ATG14, ATG2B, ATG5, ATP13A1, ATP1A3, ATP5F1A, ATP5F1B, ATP5F1C, ATP5F1D, ATP5PD, ATP5PF, ATP6V0C, ATP6V1F, ATXN10, B2M, BABAM2, BACH2, BASP1, BBS4, BCAR3, BCAS1, BCCIP, BCL9, BHLHE41, BIRC6, BLMH, BLTP1, BLTP3B, BLZF1, BNIP3, BOD1L1, BOP1, BPIFB2, BRAT1, BRCA2, BSN, BTAF1, BTF3, BTF3L4, BTK, BTLA, C12orf57, C1QTNF3, C2CD5, CAMK1D, CAMSAP1, CAND1, CANX, CAP1, CAPZA1, CARD9, CARMIL2, CASP8AP2, CAST, CASZ1, CCDC125, CCDC87, CCDC88B, CCNA2, CCNL1, CCR7, CCS, CCT2, CCT4, CCT6A, CCT6B, CCT7, CCT8, CD22, CD38, CD74, CDC37, CDC42, CDIN1, CDKN1B, CDYL2, CELF2, CEND1, CENPE, CFL1, CFL2, CHCHD5, CHD1L, CHD9, CHEK1, CHERP, CHMP4B, CHPF2, CHRAC1, CIAO2B, CIAO3, CILP, CIZ1, CKB, CLINT1, CLIP1, CLTA, CLTB, CLTC, CNOT1, CNOT4, CNOT9, CNP, COG5, COL11A1, COL13A1, COL15A1, COL18A1, COL1A1, COL1A2, COL24A1, COL2A1, COL4A1, COL4A5, COL5A1, COP1, COPA, COPB1, COPE, COPG2, CORO1A, CORO1C, COX5A, COX6A1, COX7A2, COXFA4, CPLX1, CPLX2, CPLX4, CROT, CRYBG1, CSDE1, CSE1L, CSF1R, CTDP1, CTNNB1, CTNND1, CTSA, CTSD, CTTN, CUL2, CUL3, CUL9, CXCR4, CYFIP1, CYP4F3, DAB2IP, DACH2, DAPL1, DBNDD2, DCAKD, DCTN2, DDOST, DDX31, DDX46, DDX5, DDX6, DENND2D, DENND4A, DGKD, DGKH, DGKI, DHX15, DHX9, DLAT, DLD, DLST, DNAJB11, DNAJC17, DNAJC3, DNAJC5, DNAJC6, DNM1, DNMT1, DOCK10, DOCK11, DOCK2, DOCK6, DOCK8, DPP3, DPY19L3, DPYSL2, DRG1, DRG2, DSC1, DSC3, DSG2, DSP, DST, DTNBP1, DUS2, DUSP1, DUSP4, DYNC1H1, DYNC2H1, DYNLRB1, ECI2, EDEM1, EEF1A1, EEF1A2, EEF1G, EEF2, EEPD1, EFR3A, EIF2AK1, EIF2AK4, EIF2B3, EIF3A, EIF3F, EIF3G, EIF3I, EIF3L, EIF5, EIF5A, ELANE, ELAVL1, ELF2, ELF4, ELMOD2, ELP2, EMB, EML1, ENDOD1, ENO1, ENSA, EP400, EPAS1, EPN2, ERBB2, ERBIN, ERCC6, ERGIC3, ESYT2, ETNK1, EWSR1, EXD2, EXOC4, EXT2, EZR, FAAP20, FABP5, FAM107B, FAM111A, FAM114A1, FAM133B, FAM20B, FAM91A1, FANCL, FASN, FBXL5, FBXO2, FBXO33, FBXO38, FCHO1, FEM1C, FES, FEZF2, FHIP1A, FKBP15, FLII, FLNA, FMNL1, FN1, FNTA, FNTB, FOXC1, FOXP1, FTSJ1, FXR1, FXYD1, FZD8, G2E3, GAP43, GAPDHS, GBP5, GDE1, GDI1, GFUS, GLMP, GLUL, GLYR1, GMEB2, GNAO1, GOLGB1, GON4L, GPCPD1, GPD1L, GPI, GPR174, GPR180, GSN, GTF2E2, GTF2H4, GTF2H5, GTF3C6, GTPBP4, HADH, HAL, HAUS1, HAUS3, HBS1L, HCFC1, HCLS1, HCN2, HECTD1, HELZ, HERC6, HERPUD2, HEXIM1, HIF1AN, HIPK1, HIPK2, HIRA, HIVEP1, HMGCR, HMGCS2, HMOX1, HNRNPA2B1, HNRNPA3, HNRNPAB, HNRNPK, HNRNPL, HP1BP3, HSD17B11, HSD17B8, HSP90AA1, HSP90B1, HSPA12A, HSPA5, HSPA8, HSPD1, HYOU1, IDE, IDH1, IFI30, IGF1R, IGSF1, INA, ING1, ING2, INO80, INPP1, IPO11, IPO4, IPO8, IQGAP1, IQGAP2, IRAK2, IRF2BP2, ITGAL, ITGAX, ITPRIPL1, ITSN2, JAK3, JUND, JUP, KCNK9, KCNT1, KCTD18, KCTD20, KDM2B, KDM3B, KDM6A, KDM7A, KEAP1, KIAA0513, KIF15, KIF16B, KLHL24, KLHL28, KLHL29, KLHL6, KLK9, KMT2A, KMT2D, KPNB1, KRT1, KRT10, KRT12, KRT13, KRT14, KRT15, KRT17, KRT18, KRT2, KRT24, KRT25, KRT27, KRT28, KRT4, KRT5, KRT6A, KRT72, KRT75, KRT76, KRT77, KRT79, KRT84, KRT9, LAIR1, LAMTOR1, LANCL2, LAPTM5, LASP1, LDHA, LDHB, LGALS1, LGALS7, LLGL1, LMO7, LONP2, LPCAT2, LRATD2, LRCH3, LRIG2, LRPPRC, LRRC24, LRRC32, LRRC59, LRRFIP1, LSM10, LSM2, LSP1, LY6D, LYST, MACF1, MACROH2A1, MADD, MAFB, MAG, MALT1, MAN2A1, MAN2B1, MAP1A, MAP4, MAP6, MAPK1, MAPK3, MARCKS, MARS1, MAZ, MBP, MCM4, MCM9, MDH1, MDH2, MECR, MED27, MERTK, METAP1D, METTL14, METTL16, MGLL, MIB1, MIF, MKKS, MLX, MNS1, MPHOSPH8, MRPL9, MSANTD2, MSI2, MSL2, MSN, MT-ND4, MTA2, MTCL2, MTF1, MTHFR, MTMR1, MTMR12, MTMR6, MTPN, MVB12B, MVD, MYBBP1A, MYH9, MYL1, MYL11, MYL12B, MYL6, MYLIP, NACA, NADK, NAE1, NAP1L1, NAPSA, NCALD, NCAPH2, NCBP1, NCF1, NCF2, NCKAP1, NCKAP1L, NCSTN, NDRG1, NDUFA1, NDUFS1, NDUFS5, NEFL, NEFM, NELFCD, NFAM1, NFIX, NFKB2, NFKBIA, NFKBIZ, NGLY1, NIBAN1, NIBAN2, NISCH, NKG7, NLRC3, NLRC5, NME2, NMT1, NMUR1, NOC3L, NOD1, NOL11, NOP10, NOP56, NOSIP, NOTCH2, NPAS3, NPC1, NPEPPS, NPLOC4, NPM1, NPRL2, NPRL3, NSA2, NSD1, NSD3, NSF, NSMCE2, NT5C3A, NUMA1, NUP155, NUP160, NUP35, OGDH, OLFML3, OMA1, OPLAH, P4HB, PABPC1, PALM, PAN2, PARK7, PARP14, PARP2, PARP4, PBRM1, PCDHGA4, PCID2, PCLO, PCM1, PCNA, PCSK1N, PDCD10, PDCD11, PDCD6IP, PDHB, PDIA3, PDIA4, PDZD8, PDZRN3, PERP, PEX1, PFN1, PGAP1, PGK1, PHF12, PHF3, PHGDH, PI4KA, PICALM, PIGT, PIK3AP1, PIK3CA, PITPNA, PJA2, PKM, PKP3, PLCE1, PLCG1, PLCG2, PLK2, PLOD1, PLOD3, PLP1, PLS3, PLSCR4, PNKP, PNP, PNRC1, POC5, POLA1, POLR1H, POLR2A, POLR2B, POP4, POU2AF1, PPA2, PPARD, PPARGC1A, PPIA, PPIE, PPIH, PPP1R7, PPP1R9A, PPP2R1A, PPP2R1B, PPP3CA, PPT2, PRCP, PRDX2, PRDX6, PREB, PREX1, PRKACA, PRKCD, PRKDC, PRKRA, PRMT7, PROM1, PRPF40A, PRPF6, PRRC2C, PSAP, PSMA1, PSMA5, PSMB2, PSMB7, PSMB8, PSMB9, PSMC1, PSMC2, PSMD1, PSMD14, PSMD2, PSMD3, PSMD6, PSMD8, PSME2, PTCD2, PTGS1, PTPN6, PTPRB, PTPRC, PTPRCAP, PUF60, PWP2, PXK, PYGL, PYGM, QTMAN, RAB11FIP1, RAB14, RAB5A, RAB5B, RAB5C, RAB7A, RABAC1, RABEP2, RACK1, RAD23B, RALGAPA1, RALGAPB, RANBP2, RANBP9, RASAL2, RASGRP2, RASGRP3, RB1, RBBP4, RBM47, RBM5, RCL1, REEP5, RETREG3, RFC2, RFWD3, RGS22, RHOH, RIC8A, RICTOR, RIF1, RINT1, RIOX2, RMND5A, RNASEH2B, RNASEK, RNF167, RNF40, RO60, RPA1, RPL10A, RPL11, RPL13, RPL13A, RPL15, RPL23A, RPL27, RPL31, RPL34, RPL38, RPL4, RPL6, RPL7, RPL7A, RPLP0, RPLP1, RPN2, RPS13, RPS15, RPS15A, RPS17, RPS19, RPS2, RPS20, RPS21, RPS25, RPS26, RPS3A, RPS4X, RPS5, RPS6, RPS7, RPSA, RRBP1, RRM1, RRN3, RRP9, RTCB, RTF2, RTN3, S100A6, S100A8, SAAL1, SACS, SAE1, SALL3, SAP130, SBF1, SBNO1, SBNO2, SCAF8, SCAMP3, SCAP, SCAPER, SCARB2, SCIN, SCN2A, SDC4, SDHD, SEC24B, SEC24D, SEMA5A, SENP6, SEPTIN9, SERBP1, SERINC3, SERPINB5, SERPING1, SETD2, SETX, SF3A1, SF3B1, SF3B3, SFN, SGK3, SGSM2, SH2B3, SH3BGRL, SH3BP1, SH3GL2, SHPK, SIN3B, SIPA1L3, SIRT2, SIX5, SLC11A1, SLC12A4, SLC12A6, SLC1A2, SLC1A3, SLC25A5, SLC26A2, SLC29A1, SLC38A10, SLC38A2, SLC43A2, SLCO1C1, SLCO2B1, SMAD4, SMAP1, SMARCA2, SMARCD2, SMC1A, SMC3, SMCHD1, SMCR8, SMG8, SMU1, SNAP91, SNCA, SNCB, SNRPA1, SNX14, SOD2, SOS1, SP2, SP4, SPPL2A, SPRTN, SPTA1, SPTAN1, SPTBN1, SREBF2, SRP14, SRPK1, SRSF3, SSNA1, SSR3, SST, SSU72, ST13, STAT1, STAT3, STAT4, STK10, STK11IP, STK24, STMN1, STT3A, STT3B, STX12, STX5, STXBP1, SURF4, SV2A, SYN1, SYN2, SYNE1, SYNGR1, SYNGR3, SYP, TAB2, TAF12, TALDO1, TAP2, TASL, TBC1D14, TBC1D15, TBK1, TBXAS1, TCP1, TCP11L2, TFIP11, TFRC, TGFBI, TGM3, THOC5, TIMM13, TIMM50, TKT, TLN1, TLR7, TMC6, TMEM131L, TMEM147, TMEM167A, TMEM243, TMEM33, TMEM82, TMOD1, TMPRSS2, TMSB10, TMSB4X, TMX2, TNRC18, TNRC6C, TNS1, TOMM40, TONSL, TOP2B, TPI1, TPPP, TPR, TRAPPC11, TRAPPC3, TREM2, TRIM26, TRIM56, TRMT1, TRMT2A, TSLIG3B, TSR1, TTC19, TTC7A, TTI1, TUBA4A, TUBAL3, TUBB, TUBB2A, TUBB4A, TUBB4B, TVP23B, TXNDC16, TXNDC5, TXNL1, UBA2, UBA52, UBE2J2, UBQLN1, UBR2, UBR4, UBR5, UFL1, UMODL1, UNC119B, UNC45A, UNC50, UPF1, UPF2, UQCRC1, UQCRC2, UQCRFS1, URB1, USF1, USP24, USP34, USP8, USP9X, VAMP2, VAT1, VAV3, VCL, VCP, VGF, VIM, VIRMA, VMA12, VPS13A, VPS13B, VPS13D, VPS16, VPS26A, VPS29, VPS33A, VPS33B, VPS41, VPS51, VTN, VWA5A, WARS1, WASF3, WASHC3, WDFY4, WDR1, WDR36, WDR76, WIPI2, XPA, XPO1, XPO5, YAP1, YTHDF1, YWHAE, YWHAG, ZC3H15, ZDHHC6, ZFR, ZMYM2, ZNF22, ZNF24, ZNF292, ZNF746, ZNF787, ZSWIM3, ZSWIM6, ZSWIM8, ZW10, ZXDB

Column: 41593_2026_2427_MOESM7_ESM.xlsx-all_peptides-Gene
Genes (1267): A1BG, ABCA1, ABCA3, ABCB4, ABCB7, ABCF1, ABHD12, ABHD17A, ABR, ACAA2, ACAT1, ACO2, ACOT9, ACP2, ACP5, ACTB, ACTBL2, ACTG1, ACTN4, ACTR2, ACVR1B, ACVRL1, ADAM10, ADAM15, ADAM23, ADAM8, ADAMTS13, ADAMTS4, ADGRB2, ADGRE5, ADGRL2, ADH5, ADK, ADPRH, AEBP1, AFF3, AFG2B, AFM, AGFG1, AHNAK, AHSG, AK4, AK5, AK9, AKAP11, ALB, ALCAM, ALDH3A1, ALDH3A2, ALDOC, ALOX5AP, AMPH, ANAPC2, ANKLE2, ANKRD17, ANO6, ANP32A, ANP32B, ANP32E, ANPEP, ANXA1, ANXA2, AP1B1, AP1G1, AP2A1, AP2B1, AP2M1, AP3B1, APBB1IP, APCS, APEH, APLP2, APOA1, APOA2, APOA4, APOA5, APOB, APOC4, APP, APPBP2, AQP4, ARFGAP2, ARG1, ARHGAP1, ARHGAP12, ARHGAP17, ARHGAP28, ARHGDIA, ARHGDIB, ARID1B, ARL6, ARMC8, ARPC1B, ARPC2, ARPC3, ARPC5L, ASAH1, ASCC3, ASPRV1, ATG14, ATL3, ATOH1, ATOX1, ATP13A3, ATP1A1, ATP1A3, ATP2C1, ATP5F1A, ATP5F1B, ATP5F1D, ATP5F1E, ATP5IF1, ATP5ME, ATP5MG, ATP5MK, ATP5PB, ATP5PD, ATP5PF, ATP5PO, ATP6AP1, ATP6V0A1, ATP6V0C, ATP6V0D1, ATP6V1B2, ATP6V1G1, ATP6V1G2, ATP6V1H, ATP7A, ATXN10, B2M, BACH2, BANK1, BANP, BASP1, BCAS1, BCL9, BGN, BICD2, BIN1, BIRC6, BLK, BLMH, BLNK, BLTP1, BLTP3B, BLVRB, BMP8B, BMS1, BNC1, BOP1, BPNT1, BRAT1, BSN, BTBD18, BTD, BTF3, BTF3L4, C12orf57, C1QA, C1QBP, C1QC, C3, C4B, C5, CA2, CACNA1G, CAD, CALD1, CALR, CALU, CAMK1D, CAMK2A, CANX, CAP1, CAPZA1, CAPZB, CARMIL2, CBL, CBLN1, CBLN2, CBLN4, CCDC171, CCDC88C, CCK, CCL2, CCL20, CCL4, CCNL1, CCNT1, CCT4, CD180, CD19, CD2, CD22, CD36, CD4, CD44, CD7, CD72, CD74, CD79A, CD79B, CD81, CD84, CD86, CDC37, CDH1, CDH17, CDKN1B, CELF2, CELSR2, CEND1, CFAP65, CFD, CFL1, CHAF1A, CHIA, CHMP4B, CHMP6, CHPF, CHPF2, CHST3, CILP, CISD1, CKAP2, CKB, CLCN3, CLCN4, CLDN11, CLIC1, CLINT1, CLTA, CLTB, CLTC, CLU, CMIP, CNNM1, CNOT12, CNOT3, CNOT9, CNP, COCH, COG3, COG5, COL27A1, COL3A1, COL6A5, COLGALT1, COMMD1, COPA, COPB1, COPS5, COPS9, COQ8A, CORO1A, COTL1, COX4I1, COX5A, COX5B, COX6A1, COX6B1, COX6C, COX7A2, COX7B, COX7C, COX8A, COXFA4, CP, CPB2, CPLX1, CPLX2, CPQ, CR2, CRACR2A, CRB2, CREG1, CRIP2, CRMP1, CRP, CRTC1, CRTC3, CSF1R, CSF2RB, CSMD2, CSNK1A1, CSNK2A1, CSRP1, CTDSP1, CTSA, CTSB, CTSD, CTSH, CTSS, CTTNBP2, CUL7, CUX1, CYB561A3, CYB561D2, CYB5R3, CYP4F3, DAPK1, DAZAP2, DCP1A, DDR1, DDRGK1, DDX1, DDX3X, DEK, DENND2D, DGKQ, DHX15, DHX9, DLAT, DLD, DNAJB4, DNAJC3, DNAJC5, DNASE2, DOCK2, DOCK8, DPP7, DPYSL2, DPYSL5, DSC1, DSG2, DSP, DUSP23, DYNC1H1, DYNC1I1, ECE1, ECM1, EEF1A1, EEF1B2, EEF1D, EEF2, EEFSEC, EFHD2, EFR3A, EIF3F, EIF3G, EIF3L, EIF4A1, EIF4B, EIF4H, EIF5, EIF5A, ELAVL1, ELF2, ELP2, EMC8, EML5, EMSY, ENO1, ENPP1, EOMES, EPB41, EPB41L2, EPB41L3, EPN1, EPSTI1, ERBIN, ERCC6L, ERGIC3, ERP44, ESYT1, ESYT2, ETFA, ETFB, ETNK1, EVI2A, EVI2B, EVI5, EVL, EXOG, EZR, FAM170A, FAM234A, FAM234B, FAM91A1, FASN, FBL, FBXO41, FCMR, FCRL1, FCRL5, FCRLA, FECH, FEM1C, FEZF1, FFAR2, FGA, FGG, FGL2, FH, FHIP2B, FIS1, FKBP1A, FLII, FLNA, FLNB, FLT3, FLVCR1, FMO5, FN1, FRY, FTH1, FTL, FUCA1, FUCA2, FUS, FUT7, FXYD1, FXYD6, FZD8, GAA, GABPA, GAK, GALNT1, GANAB, GAP43, GAPDH, GAPDHS, GARIN3, GART, GAS6, GATD3, GBF1, GC, GCDH, GCSAM, GDE1, GDF7, GDPD5, GK, GLB1, GLG1, GLRX5, GLUL, GMPPB, GNB1, GNG2, GNS, GOLGB1, GORASP2, GOT1, GPC1, GPC5, GPCPD1, GPI, GPNMB, GPR108, GPR162, GPR180, GPR183, GPSM3, GRIN2B, GRN, GSN, GSS, GTPBP4, GUCY1B1, GUCY2C, GYPA, H1-0, H1-1, H1-2, H1-4, H1-5, H2AC21, H2AJ, H2AX, H2AZ1, H2BC3, H3C15, HADHA, HCK, HCLS1, HDGF, HEATR3, HECTD1, HEG1, HELZ, HEXB, HIF1A, HINT1, HMCN1, HMGB1, HMGB2, HMGN1, HMGN2, HNRNPA0, HNRNPA1, HNRNPA2B1, HNRNPA3, HNRNPAB, HNRNPC, HNRNPF, HNRNPK, HNRNPL, HNRNPM, HNRNPU, HNRNPUL1, HNRNPUL2, HOOK1, HP1BP3, HPX, HRG, HRNR, HSBP1, HSP90AA1, HSP90AB1, HSP90B1, HSPA13, HSPA2, HSPA4L, HSPA5, HSPA8, HSPA9, HSPD1, HSPE1, ICAM1, ICOSLG, IDE, IDH3A, IDH3B, IDUA, IFI30, IFNG, IFNGR1, IGF2R, IGSF8, IKBKE, IL10RB, IL4I1, IL4R, IL6ST, IL9R, ILF3, IMPA1, INIP, IPO4, IPO7, IQGAP1, IST1, ISYNA1, ITCH, ITGA4, ITGAL, ITGAM, ITGAX, ITGB1, ITGB2, ITGB7, ITIH1, ITIH2, ITIH3, ITIH4, ITIH5, ITM2A, ITM2B, ITM2C, ITPKC, JAK1, JAK3, JPT1, JUP, KANSL1, KAZN, KCNAB2, KDM7A, KGD4, KIAA0319L, KIAA1217, KIF13B, KIF20B, KIF2A, KIT, KLHL8, KNG1, KPNB1, KRT1, KRT10, KRT12, KRT13, KRT14, KRT17, KRT2, KRT5, KRT73, KRT74, KRT75, KRT76, KRT77, KRT78, KRT79, KRT8, KRT82, KRT9, L1CAM, L1TD1, LAMTOR5, LAPTM4B, LASP1, LAT2, LBR, LCAT, LCP1, LCT, LDHA, LDHAL6B, LDHB, LEMD2, LGALS1, LGALS3BP, LGALS9, LGMN, LILRA6, LIPA, LITAF, LMNB1, LNPEP, LRP1, LRP10, LRP6, LSM10, LSP1, LTBP2, LXN, LY75, LY86, LY9, LYPD3, LYRM4, MACF1, MAFB, MAN1A1, MAN2B1, MAN2B2, MAP1A, MAP2, MAP6, MAP7D2, MAPK1, MAPK3, MAPRE1, MAPRE3, MAPT, MARCKS, MASP2, MAVS, MBP, MDH1, MDH2, MDM2, MED23, MEGF6, MERTK, MET, METTL14, METTL16, METTL3, MGAT1, MGAT5, MGRN1, MIF, MLX, MOSPD2, MPP7, MPZL3, MRC1, MRPL58, MRPS6, MS4A1, MSN, MT-ATP8, MT-CO1, MT-CO2, MT-CYB, MT-ND4, MTF2, MTHFD1, MTMR3, MTMR4, MTMR6, MTPN, MUC19, MUC5B, MYADM, MYEF2, MYG1, MYH4, MYH9, MYL1, MYL12B, MYL6, MYLIP, MYO1A, MYOCD, MYOF, MZB1, NAB2, NAGLU, NAPSA, NARS1, NAV1, NBR1, NCALD, NCCRP1, NCF1, NCF2, NCF4, NCKAP5L, NCSTN, NDFIP1, NDFIP2, NDUFA3, NDUFA7, NDUFAB1, NDUFB11, NDUFB8, NDUFC1, NDUFS3, NDUFS5, NDUFS6, NDUFV3, NEFL, NEFM, NELFA, NELFCD, NEU1, NF1, NFATC1, NFATC2IP, NFKB2, NFKBIA, NFYA, NID1, NIPSNAP2, NISCH, NME3, NMT1, NNT, NOL11, NONO, NOTCH1, NOTCH2, NOTCH3, NPC1, NPLOC4, NPM1, NPRL3, NPY, NR2C2, NRGN, NRROS, NSD1, NSD3, NSDHL, NSF, NT5E, NUBP2, NUMA1, NUP205, NUP210, NUP214, NUP35, OGG1, ONECUT2, ORMDL1, ORMDL2, ORMDL3, OSBP, OST4, OTUD3, P2RX4, PACC1, PAICS, PALM, PAN2, PARK7, PARN, PARP14, PCBP1, PCDH1, PCDHA10, PCDHGC4, PCLO, PCM1, PCNA, PCSK1N, PCYOX1, PDCD10, PDCD4, PDCD6IP, PDHA1, PDHA2, PDHB, PDIA3, PDIA6, PDLIM1, PDLIM5, PECAM1, PEX1, PFAS, PFDN5, PGK1, PGLS, PGLYRP2, PHF24, PHGDH, PHTF1, PI4KA, PIGK, PIK3AP1, PIP4P1, PKM, PLA2G15, PLBD2, PLCH2, PLCXD3, PLD4, PLEKHB2, PLEKHH1, PLIN3, PLP1, PLSCR4, PLXNB2, PLXNC1, PM20D2, PNKP, POLDIP3, POLR2A, POLR2B, PON1, POU2F1, PPIA, PPP1R7, PPP1R9A, PPP2R1A, PPP3CA, PPP6R3, PPT1, PRDM13, PRDX2, PREX1, PRKACA, PRKAR2A, PRKCD, PRKCE, PRKCSH, PRKRA, PROS1, PRRC1, PRRC2C, PSAP, PSD3, PSMA2, PSMA5, PSMB2, PSMB3, PSMB6, PSMB8, PSMB9, PSMC3, PSMD11, PSMD6, PSMD7, PSME1, PTGDS, PTGIS, PTPN18, PTPN23, PTPN6, PTPRCAP, PTPRJ, PYGB, PYGM, PZP, QKI, QSOX1, RAB14, RAB22A, RAB3A, RAB3D, RAB5B, RAB7A, RAB8A, RAD51D, RALGAPB, RANBP17, RAP1GDS1, RAPGEF1, RBBP4, RCN2, RELCH, RER1, RERE, RETREG2, RFX6, RGMA, RGS10, RHOH, RIDA, RIMBP2, RIPOR2, RNASEK, RNF126, RNF13, RNF130, RNF149, RNF213, RNFT1, RPE, RPL13, RPL13A, RPL17, RPL18, RPL19, RPL21, RPL22, RPL23, RPL23A, RPL26, RPL27, RPL28, RPL3, RPL30, RPL31, RPL32, RPL34, RPL35, RPL37, RPL37A, RPL38, RPL4, RPL5, RPL7, RPL7A, RPL8, RPLP0, RPLP1, RPLP2, RPS11, RPS12, RPS13, RPS14, RPS15, RPS16, RPS17, RPS19, RPS2, RPS21, RPS25, RPS26, RPS28, RPS29, RPS5, RPS6, RPS7, RPSA, RRBP1, RRM1, RRN3, RTF2, RTN1, RTN3, RTN4, RUVBL2, RYR1, S100A11, S100A8, SAE1, SALL1, SARNP, SART3, SASH3, SCAMP2, SCAMP3, SCAMP5, SCARB2, SCG2, SCG5, SCN2A, SCOC, SCP2, SCPEP1, SCRIB, SCRN1, SDHA, SEC24B, SEC24D, SEC31A, SEC61G, SELENOP, SELL, SEMA3C, SEMA3E, SEMA4A, SEMA4D, SEMA4G, SEMA7A, SEPTIN5, SERBP1, SERINC3, SERPINA6, SERPINB6, SERPINC1, SERPIND1, SERPINE2, SETD1B, SF3B3, SFPQ, SGF29, SGPL1, SH2B1, SH2D4A, SHISA5, SHROOM2, SIAE, SIGLEC10, SIRPA, SIT1, SLAMF6, SLAMF7, SLC11A1, SLC12A2, SLC12A5, SLC15A4, SLC17A7, SLC1A2, SLC1A3, SLC1A5, SLC25A5, SLC29A3, SLC2A1, SLC2A3, SLC2A6, SLC35F6, SLC38A1, SLC38A2, SLC3A2, SLC41A1, SLC46A3, SLC4A10, SLC4A3, SLC4A4, SLC4A7, SLC52A2, SLC7A5, SLC9A6, SLF1, SMAP1, SMAP2, SMC3, SMG6, SMPD1, SMPDL3A, SNAP25, SNAP91, SNCA, SNCB, SNRPC, SNRPG, SNX14, SOD2, SORL1, SP110, SPARCL1, SPG21, SPNS3, SPPL2A, SPTAN1, SPTBN1, SRBD1, SRCAP, SRPRA, SRSF11, SSR2, SST, SSU72, ST13, ST8SIA4, STAT1, STIM1, STIP1, STK10, STK11IP, STMN1, STT3A, STUB1, STX1B, STXBP1, SUB1, SUCLG1, SUGP2, SULF2, SUN2, SUSD1, SV2A, SVEP1, SYF2, SYK, SYN1, SYN2, SYNCRIP, SYNGR1, SYNGR2, SYNPR, SYP, SYT1, SYTL3, TACC1, TAGLN2, TALDO1, TAP2, TAPBP, TAX1BP1, TBC1D1, TBC1D10B, TBCB, TBXAS1, TCIRG1, TCN2, TCOF1, TERT, TEX15, TEX2, TF, TFAM, TFR2, TGFBR1, TGFBR2, TGM1, TGM3, THADA, THOC5, THOC7, THRAP3, TLN1, TLR1, TLR7, TLR9, TM9SF2, TM9SF3, TMED4, TMED9, TMEM106B, TMEM121B, TMEM127, TMEM14C, TMEM263, TMEM33, TMEM59L, TMEM97, TMOD1, TMSB10, TMSB4X, TMUB1, TNC, TNFAIP8, TNFRSF11A, TNFRSF1B, TNIP1, TNPO3, TNXB, TOLLIP, TOM1, TOMM5, TOMM6, TOP2B, TOPORS, TOR2A, TOR4A, TPI1, TPP1, TPPP, TPT1, TRAF1, TRAPPC3, TREML2, TRMT2A, TRO, TRPM6, TRRAP, TSC22D1, TTC6, TTI1, TTR, TUBA4A, TUBB, TUBB1, TUBB2A, TUBB3, TUBB4A, TUBB4B, TUBB6, TUFM, TXN, TXNDC17, TXNIP, TXNL1, TXNRD2, U2AF2, U2SURP, UBA1, UBA52, UBE2J1, UBR2, UBR4, UBXN1, UFL1, UFM1, UGCG, UMODL1, UNC80, UNC93B1, UQCR11, UQCRC2, UQCRFS1, UQCRH, UQCRQ, URB1, USH2A, USP12, USP46, USP8, USP9X, UTP14A, UTP20, UTS2R, UXS1, VAPA, VASP, VAT1, VCAM1, VCL, VDAC1, VDAC2, VIM, VIRMA, VPS33B, VSNL1, VTN, VWF, WASF1, WASF2, WDFY4, WDR1, WDR35, WDR37, WDR72, WHR1, WWP2, XDH, XIRP2, XPO1, XRN1, YBX1, YWHAB, YWHAE, YWHAG, YWHAH, YWHAQ, YWHAZ, ZMYND15, ZNF326, ZNHIT3
